Paper: PMC5640240 (part 5 of 5)
Source: Rummagene, which extracts columns of genes from supplementary tables. Genes are given as human symbols even where the study used another organism, and not in the table's order.

Column: ppat.1006668.s013.xlsx-Shared_Targets_shMYCL_BETA-AACS
Genes (2259): AASDH, ABCA2, ABCC5, ABCE1, ABCF1, ABCF2, ABCF3, ABHD14B, ABHD17A, ABHD6, ABI2, ABLIM2, ABRAXAS2, ACACA, ACBD5, ACLY, ACO2, ACOT8, ACSF3, ACY1, ADAM15, ADAR, ADAT1, ADAT3, ADCY9, ADIPOR1, ADIPOR2, ADISSP, ADK, ADM2, ADM5, ADRA2C, ADSL, ADSS1, AEBP1, AFMID, AGAP3, AGER, AGGF1, AGPAT1, AHSA1, AIFM1, AIMP1, AIMP2, AIRIM, AJM1, AK1, AK4, AKAP1, AKAP8, AKAP8L, AKT1S1, ALAS1, ALDH1B1, ALDH1L2, ALDH3B1, ALDH6A1, ALDH9A1, ALDOA, ALG1, ALG2, ALG3, ALG8, ALKBH1, ALKBH2, ALKBH5, ALX3, AMN1, AMPD2, ANAPC10, ANAPC11, ANAPC13, ANAPC5, ANAPC7, ANKRD13A, ANKRD13C, ANKRD37, ANKRD39, ANKRD65, ANP32E, AP1M2, AP2M1, AP3D1, AP3M1, AP5M1, APEH, APEX1, APLP2, APOA2, APRT, APTX, ARAF, ARB2A, ARFGAP1, ARFIP1, ARHGAP1, ARHGAP23, ARHGAP35, ARHGAP9, ARHGDIG, ARHGEF39, ARIH2, ARK2N, ARL1, ARL14EP, ARL16, ARL3, ARMC12, ARMC6, ARMH4, ARPC5L, ARRB1, ARRB2, ARRDC2, ARSK, ARTN, ASB3, ASF1A, ASGR1, ASIC4, ASNS, ASPRV1, ASPSCR1, ATAD3A, ATAD3B, ATAD3C, ATAT1, ATF6, ATG13, ATOH7, ATP1A3, ATP2B3, ATP5F1B, ATP5F1D, ATP5MC1, ATP5MC2, ATP5MC3, ATP5ME, ATP5MF, ATP5MK, ATP5PB, ATP5PD, ATP5PF, ATP6V0B, ATP6V0E1, ATP6V1A, ATP6V1D, ATP6V1G1, ATPAF1, ATPSCKMT, ATXN2L, AURKA, AURKAIP1, AVPI1, AZIN1, B3GAT3, B4GALT2, B4GALT3, BABAM1, BAG1, BAG2, BAG5, BAG6, BAHD1, BANP, BAP1, BATF2, BAX, BBIP1, BCDIN3D, BCKDHA, BCL7A, BCS1L, BDH1, BECN1, BEST2, BFAR, BIVM, BKGD, BLOC1S2, BLOC1S4, BLOC1S6, BMI1, BNIP1, BOD1, BOLA1, BOLA3, BOP1, BORCS6, BORCS7, BRIX1, BROX, BRSK1, BSDC1, BSG, BTBD1, BTD, BTF3, BTF3L4, BUB1B, BUD23, BYSL, C14orf93, C15orf62, C17orf75, C19orf33, C19orf53, C1D, C1QBP, C1QL1, C1QTNF1, C1orf56, C22orf39, C2orf42, C2orf76, C5orf24, C6orf136, C6orf52, C6orf62, C6orf89, C9orf72, C9orf78, CACNA1A, CACNA1I, CACYBP, CADM2, CALM1, CALY, CAMK1, CAMK2A, CAMKMT, CAMKV, CAMLG, CAP1, CARNMT1, CARS1, CASC3, CBARP, CBFB, CBS, CBX3, CBX8, CCDC110, CCDC117, CCDC121, CCDC124, CCDC167, CCDC28B, CCDC43, CCDC47, CCDC51, CCDC57, CCDC85B, CCDC86, CCNA2, CCT3, CCT4, CCT5, CCT6A, CCT7, CCT8, CD14, CD164, CD79B, CDC123, CDC23, CDC25B, CDC34, CDC40, CDC42BPB, CDC73, CDH12, CDH22, CDHR2, CDK19, CDK4, CDK8, CDV3, CEBPZ, CEBPZOS, CECR2, CELF1, CELF6, CEND1, CENPV, CEP41, CEP68, CES2, CES3, CETN3, CFAP141, CFAP68, CGRRF1, CHAC1, CHAC2, CHAMP1, CHCHD1, CHCHD4, CHD7, CHEK2, CHERP, CHGA, CHID1, CHKA, CHMP5, CHRNA3, CHRNA5, CHRNB2, CHST8, CHTF8, CIAO1, CIAO2A, CIAO2B, CIART, CIMIP2C, CIPC, CISD2, CISD3, CIZ1, CKS1B, CLDN7, CLK2, CLNS1A, CLP1, CLPB, CLUH, CMKLR2, CMSS1, CNBP, CNIH1, CNNM2, CNOT12, CNOT9, COA4, COA7, COA8, COASY, COIL, COL9A3, COLGALT1, COMMD5, COMT, COPS2, COPS3, COPS4, COPS6, COPS7A, COQ10B, COQ3, COQ5, CORO2A, COX10, COX11, COX14, COX18, COX5A, COX5B, COX6A1, COX6B1, COX7B, COX8A, COXFA4L2, CPEB4, CPSF3, CPSF4, CRABP1, CRAMP1, CSDE1, CSKMT, CSNK1A1, CSNK1D, CSNK1G2, CSTF1, CSTF3, CTHRC1, CTPS1, CTR9, CTRL, CTU1, CTU2, CUL5, CUTA, CXXC5, CYB561A3, CYCS, CYP27B1, CYP51A1, DACT3, DAGLA, DAGLB, DARS2, DCAF1, DCAF10, DCAF11, DCAF12, DCAF13, DCAKD, DCST2, DCTPP1, DCUN1D3, DCXR, DDB1, DDN, DDX19A, DDX19B, DDX20, DDX21, DDX28, DDX41, DDX47, DDX5, DDX50, DDX54, DDX55, DDX56, DELE1, DENND4A, DENND5B, DENR, DESI1, DGCR2, DGKE, DGLUCY, DGUOK, DHDH, DHODH, DHTKD1, DHX16, DHX30, DHX33, DHX35, DHX37, DHX38, DIMT1, DIPK1B, DLAT, DLGAP3, DLL3, DLL4, DLX3, DLX4, DNAAF2, DNAH14, DNAJA2, DNAJA3, DNAJC10, DNAJC12, DNAJC14, DNAJC30, DNAJC5, DNAL1, DNASE1L3, DNM1, DNPEP, DNTTIP2, DOC2A, DOK1, DOLPP1, DPH1, DPH2, DPH7, DPM1, DPM3, DPP7, DR1, DRC8, DRG2, DSE, DTD1, DTWD2, DTX1, DUS1L, DUS2, DUS3L, DUSP12, DUSP2, DUSP7, DYNLL1, E2F4, EAF1, EARS2, EBAG9, EBNA1BP2, ECE2, ECHDC1, ECHS1, ECSIT, EDRF1, EEF1A1, EEF1AKMT1, EEF1B2, EEF1D, EEF1G, EEFSEC, EFNA1, EFNA2, EFNA3, EFTUD2, EHMT2, EI24, EID1, EID2B, EIF1AX, EIF2AK1, EIF2B1, EIF2B2, EIF2B3, EIF2B5, EIF2D, EIF2S1, EIF3B, EIF3E, EIF3G, EIF3H, EIF3K, EIF4A2, EIF4B, EIF4E, EIF4E2, EIF4EBP1, EIF4G1, EIF4G2, EIF5A, ELAPOR2, ELAVL1, ELFN2, ELK1, ELL3, ELMO2, ELOA, ELP1, ELP2, EMC6, EMG1, EML3, EN2, ENGASE, ENO1, ENOPH1, ENOSF1, ENTPD2, ENTR1, ENTREP3, ENY2, EPB41, EPHA2, EPM2AIP1, EPOP, ERAL1, ERCC2, ERGIC2, ERH, ERLEC1, ERMAP, ESF1, ESRP2, ESRRA, ESRRB, ESS2, ETF1, ETFDH, ETNK1, ETS2, ETV6, EVI5, EXOC3L1, EXOSC2, EXOSC5, EZH1, FABP5, FADS1, FAHD1, FAIM2, FAM117A, FAM120C, FAM13A, FAM162A, FAM174C, FAM216A, FAM220A, FAM222A, FAM228B, FAM229B, FAM53A, FANCF, FARSA, FARSB, FASN, FASTKD1, FASTKD5, FAU, FBLL1, FBRS, FBRSL1, FBXL19, FBXL20, FBXO21, FBXW8, FCER1G, FDPS, FDX2, FECH, FEM1A, FES, FEV, FGF11, FGF9, FHL3, FHOD1, FIBP, FITM1, FKBP10, FKBP4, FKBP7, FLAD1, FLT3LG, FLVCR1, FLYWCH1, FOLR1, FOXK2, FOXN2, FOXN3, FRA10AC1, FRAT2, FRMD1, FRMD5, FSAF1, FTL, FTSJ1, FUT1, FUT2, G3BP1, G3BP2, G6PC3, GAA, GABARAPL2, GABPA, GABPB1, GADD45G, GAL3ST4, GALK2, GAMT, GANAB, GART, GATC, GATD3, GBA1, GBA2, GCAT, GCDH, GCFC2, GCLM, GDAP1, GDF11, GDPD1, GDPGP1, GEMIN2, GEMIN5, GEMIN7, GET1, GET3, GGA1, GGPS1, GHDC, GID4, GINS3, GIPC1, GLB1L2, GLIS2, GLOD4, GLRX2, GLRX5, GLTP, GMCL1, GMNN, GMPR2, GNB1L, GNB3, GNG8, GNL2, GNL3, GNL3L, GNPDA2, GOLGA1, GOLGA8A, GOLM2, GORASP2, GOT2, GPATCH4, GPHN, GPI, GPN1, GPN3, GPNMB, GPR162, GPR173, GPR19, GPR62, GPS1, GPT2, GPX4, GRHPR, GRIK5, GRIN2D, GRINA, GRM4, GRPEL2, GRWD1, GSR, GTF2H3, GTF2IRD2, GTF3A, GTF3C2, GTPBP10, GUCY1A1, GUF1, GZF1, H2AC25, H2AZ2, H2BC21, HACL1, HAGHL, HAND2, HAUS7, HAX1, HBP1, HCN3, HDAC2, HDAC3, HDGFL3, HDHD5, HEATR1, HERPUD1, HES1, HEXB, HIBADH, HIGD2A, HINFP, HINT3, HIRA, HLCS, HMBS, HMGA1, HMGN4, HMGXB4, HMOX1, HMOX2, HNRNPA1, HNRNPAB, HNRNPC, HNRNPD, HNRNPH1, HNRNPH3, HNRNPL, HNRNPUL1, HOOK2, HOXD3, HOXD8, HPCA, HPDL, HPS5, HS3ST5, HSBP1, HSCB, HSD11B1L, HSD11B2, HSD17B1, HSD17B10, HSD17B6, HSF1, HSP90AB1, HSPA8, HSPA9, HSPB1, HSPBAP1, HSPBP1, HSPD1, HSPE1, HTATIP2, HTRA2, HYAL2, HYAL3, IARS1, IDH1, IDH3B, IFI30, IFNAR1, IFNAR2, IFRD2, IGDCC3, IGF2BP3, IGFBP2, IGFBP5, IGFBPL1, IL17RE, IMMT, IMP3, IMP4, IMPACT, IMPDH2, INA, INHBE, INO80, INPP5A, INPP5B, INPP5F, INSM1, INTS1, INTS4, INTS5, IPO4, IPO7, IQCB1, IREB2, IRF2BPL, IRGQ, IRX2, ISCA1, ISCU, ISL2, ISM2, ISOC2, IST1, ITGA10, ITGB3BP, ITPA, ITPRIPL1, ITSN1, IVD, IVNS1ABP, IWS1, JAGN1, JPH1, JTB, KANSL2, KARS1, KAT2A, KAT2B, KAT5, KAT8, KBTBD6, KCNC3, KCNG2, KCNH2, KCNH4, KCNIP2, KCNN4, KCNQ1, KCNQ2, KCNQ4, KCTD21, KDELR1, KDM1A, KDM6B, KEAP1, KGD4, KIAA0586, KIAA1143, KIAA1586, KIAA2013, KICS2, KIF20A, KIF3B, KIF5C, KLC4, KLHL18, KNOP1, KPNA2, KPNA3, KPNA5, KPNA6, KRI1, KRT18, KRTCAP2, KXD1, KYAT1, LAMTOR5, LANCL2, LARP1, LARS1, LDAH, LDHB, LENEP, LEO1, LETM1, LIAS, LIG3, LIMK2, LIN52, LIPE, LIX1L, LLPH, LMTK1, LONP1, LOXL1, LRP1, LRP5, LRRC14, LRRC26, LRRC41, LRRC58, LRRC61, LRRC8B, LRRC8D, LRRFIP1, LSG1, LSM1, LSM10, LSM12, LSM14A, LSM7, LSS, LTAP1, LTV1, LUC7L, LYSMD2, LZTS3, MACO1, MACROD1, MACROH2A1, MAD2L1BP, MAGOH, MAK16, MAMDC4, MAP2K6, MAP3K14, MAP6D1, MAP7D2, MAPK12, MARCHF6, MARCHF9, MARVELD1, MAST1, MAST3, MAT2A, MAT2B, MATR3, MAX, MB21D2, MBLAC2, MCCC1, MCM2, MCRIP2, MCTS1, MCTS2, MDC1, MDM2, MDM4, MECR, MED1, MED19, MED29, MED31, MEGF8, MEMO1, METAP1, METRN, METTL1, METTL16, METTL21A, METTL23, METTL26, METTL3, MEX3A, MFAP1, MFAP2, MFN2, MFNG, MICOS13, MIEF1, MIF, MIGA1, MIS12, MIX23, MKKS, MLF2, MLLT11, MLST8, MLX, MLXIP, MMAB, MMACHC, MOB2, MOB3A, MOCOS, MOCS3, MOGS, MON1A, MORN4, MPV17, MPV17L2, MPZL1, MRFAP1, MRFAP1L1, MRGBP, MRM1, MRM2, MRM3, MROH6, MROH8, MRPL10, MRPL12, MRPL14, MRPL17, MRPL18, MRPL19, MRPL2, MRPL20, MRPL24, MRPL28, MRPL3, MRPL30, MRPL34, MRPL37, MRPL38, MRPL4, MRPL40, MRPL42, MRPL43, MRPL44, MRPL46, MRPL47, MRPL48, MRPL50, MRPL53, MRPL54, MRPL58, MRPL9, MRPS11, MRPS12, MRPS15, MRPS16, MRPS17, MRPS18B, MRPS18C, MRPS21, MRPS23, MRPS25, MRPS33, MRPS34, MRPS35, MRPS7, MRPS9, MRS2, MSH5, MSI2, MT1X, MT3, MTA1, MTARC1, MTFP1, MTFR1L, MTHFD1, MTIF2, MTIF3, MTMR14, MTNAP1, MTPAP, MTRES1, MTX1, MTX2, MXD1, MXI1, MYADML2, MYBBP1A, MYCL, MYL6B, MYLK3, MYNN, MYO19, MYO1H, MYPOP, MYT1, MZT1, NAA15, NAA25, NAA38, NAA40, NAA50, NAAA, NABP2, NACA, NACC1, NADK2, NAE1, NAGPA, NANOS3, NANP, NAPB, NARS1, NARS2, NAT10, NAV2, NCAM1, NCBP2, NCBP2AS2, NCDN, NCK1, NCKAP5L, NCR3LG1, NDC1, NDUFA11, NDUFA2, NDUFA3, NDUFAB1, NDUFAF1, NDUFAF4, NDUFAF5, NDUFAF6, NDUFAF7, NDUFAF8, NDUFB10, NDUFB2, NDUFB5, NDUFB7, NDUFB9, NDUFS1, NDUFS3, NDUFS5, NDUFS7, NDUFS8, NDUFV3, NECAP1, NECTIN4, NEDD8, NEFH, NEFL, NEK3, NEK6, NEMF, NEU1, NEURL4, NEUROD2, NF2, NFE2L2, NFE2L3, NFIX, NFKBIE, NFS1, NFX1, NFYB, NFYC, NGB, NGDN, NHERF2, NHLH1, NHLRC3, NHP2, NIBAN3, NIF3L1, NIFK, NIPAL3, NIPSNAP1, NIPSNAP2, NKAIN1, NKAPD1, NKIRAS1, NKX2-5, NLGN2, NLN, NLRP1, NMD3, NME1, NME4, NME7, NMNAT2, NOA1, NOB1, NOCT, NOL4L, NOL6, NOL7, NOL8, NOLC1, NOM1, NOP16, NOP2, NOP56, NOP58, NOPCHAP1, NOTUM, NPAS1, NPFF, NPM1, NPM3, NPPC, NPW, NQO1, NR1D1, NR1D2, NR1H2, NR2C1, NR2F6, NRCAM, NREP, NRIP2, NRN1, NSL1, NSUN2, NSUN6, NT5C2, NTAQ1, NTHL1, NUAK2, NUDCD1, NUDT4, NUDT5, NUDT9, NUP133, NUP42, NUP54, NUP58, NUP62, NUP88, NUS1, NUTF2, NXPH1, NXPH4, NXT1, OAZ1, OCIAD1, ODC1, OGDH, OGFOD1, OGFR, OPA3, ORC2, OSBP, OSBPL9, OSGEP, OSGEPL1, OSTC, OTUD6B, OVOL3, OXLD1, OXSM, P4HTM, PA2G4, PAAF1, PACRGL, PACSIN1, PAFAH1B2, PAFAH2, PAICS, PAIP1, PAIP2, PAK1IP1, PALB2, PALD1, PAQR7, PARL, PARP10, PARP2, PARP3, PARP6, PARS2, PARVA, PATZ1, PAX5, PBX2, PBXIP1, PC, PCBP2, PCCB, PCGF1, PCGF6, PCNP, PCSK6, PCYOX1, PCYOX1L, PCYT1A, PDAP1, PDCD11, PDCD2, PDCD2L, PDE12, PDE2A, PDIA2, PDK1, PDLIM3, PDP2, PDXP, PDZD7, PEBP1, PEF1, PELP1, PEMT, PER1, PES1, PEX12, PEX13, PEX5L, PEX6, PEX7, PFAS, PFDN2, PFDN6, PGAM1, PGAM5, PGAP3, PGD, PGM1, PHAF1, PHB1, PHB2, PHF14, PHF20, PHF23, PHF7, PHGDH, PHLDA2, PHLDB1, PHLDB3, PHPT1, PIBF1, PIGM, PIGS, PIK3C2B, PIK3R2, PIMREG, PIP4P2, PITPNB, PITRM1, PKN1, PLA2G12A, PLEKHA3, PLEKHG4, PLK3, PLPBP, PLPPR3, PMAIP1, PMPCA, PMVK, PNISR, PNN, PNO1, PNPLA2, PNPO, PNPT1, PODN, PODXL2, POFUT1, POGLUT1, POLD2, POLDIP2, POLE3, POLG2, POLR1A, POLR1B, POLR1C, POLR1E, POLR1F, POLR1G, POLR1H, POLR2B, POLR2D, POLR2E, POLR2G, POLR2H, POLR2I, POLR2J, POLR2K, POLR3A, POLR3B, POLR3E, POLR3G, POLR3H, POLR3K, POLRMT, POMC, POMGNT1, POP1, POP4, POP7, POU2F1, POU3F3, POU4F1, PPA1, PPAN, PPARGC1B, PPAT, PPFIA3, PPIA, PPIF, PPIH, PPIL1, PPM1D, PPM1N, PPP1R14B, PPP1R15B, PPP1R3E, PPP1R7, PPP1R9B, PPP2R2C, PPP2R3C, PPP2R5E, PPP3R1, PPP4R3B, PPP6C, PPP6R1, PPP6R3, PPRC1, PPTC7, PRADC1, PRDX1, PRELID1, PRG2, PRICKLE3, PRKAA1, PRKRA, PRMT1, PRMT3, PRMT5, PRMT7, PRORP, PROSER1, PRPF19, PRPF31, PRPF38A, PRPF4, PRPSAP1, PRR15L, PRR22, PRR3, PRR7, PRRT2, PRRT3, PRSS8, PRUNE1, PSAT1, PSEN2, PSMA1, PSMA3, PSMA4, PSMA5, PSMB1, PSMB10, PSMB2, PSMB3, PSMB6, PSMC2, PSMC6, PSMD11, PSMD2, PSMD3, PSMD4, PSMD7, PSME1, PSME2, PSME3, PSME3IP1, PSMG1, PSMG4, PSPH, PTCD3, PTDSS2, PTGES2, PTGIR, PTGR2, PTMA, PTPN11, PTRH2, PTRHD1, PUM2, PURB, PWP2, PYCR1, PYCR2, PYGO2, PYM1, QPCTL, QTRT1, R3HDM2, RAB12, RAB25, RAB33A, RAB3A, RAB5C, RAB7A, RAB8B, RABEPK, RABGAP1L, RABGEF1, RABGGTB, RABL2B, RACK1, RAD23A, RALGDS, RAMAC, RAN, RANBP1, RARS1, RASA1, RASD2, RASL10B, RASSF3, RASSF5, RBBP4, RBCK1, RBFOX2, RBM12, RBM15B, RBM25, RBM3, RBM34, RBM38, RBM39, RBM8A, RBPJ, RCC1, RCC2, RCN1, RCOR2, RDH11, RDH13, REEP6, REPIN1, REXO4, RFESD, RGMB, RGS11, RGS19, RIDA, RIMKLA, RIMS3, RIOK1, RIOK2, RIPOR1, RMND1, RND3, RNF115, RNF126, RNF138, RNF157, RNF166, RNF167, RNF181, RNF185, RNF208, RNF214, RNF40, RNF41, RNF44, RNF6, RNPS1, RO60, RPAIN, RPAP1, RPF2, RPL10A, RPL11, RPL13, RPL15, RPL18A, RPL19, RPL23, RPL23A, RPL26, RPL27, RPL29, RPL30, RPL32, RPL34, RPL35, RPL35A, RPL36, RPL38, RPL4, RPL5, RPL6, RPL7A, RPL7L1, RPL8, RPL9, RPLP0, RPLP2, RPRD1A, RPS11, RPS12, RPS13, RPS14, RPS16, RPS18, RPS19BP1, RPS2, RPS21, RPS24, RPS25, RPS26, RPS27A, RPS28, RPS29, RPS3A, RPS5, RPS6, RPS6KA5, RPS6KB1, RPS6KB2, RPS6KL1, RPS8, RPS9, RPUSD1, RPUSD4, RRAD, RRAGD, RRN3, RRP1, RRP12, RRP1B, RRP8, RRP9, RRS1, RSAD1, RSL1D1, RSL24D1, RSPRY1, RTF1, RTL8B, RTN3, RTN4, RUFY1, RUVBL1, RUVBL2, RWDD2B, SACK1F, SACM1L, SAMD4B, SAMHD1, SAPCD2, SARM1, SART3, SATB2, SAXO4, SBF1, SCAMP1, SCAMP3, SCAMP4, SCAMP5, SCARB1, SCD, SCFD1, SCO1, SCO2, SCOC, SCPEP1, SCRT1, SCRT2, SDAD1, SDCCAG8, SDE2, SDHAF1, SDHB, SDHD, SEC24A, SEC61B, SECISBP2, SEMA3F, SEMA6C, SENP3, SENP5, SEPHS2, SEPSECS, SERBP1, SET, SETD7, SETDB1, SETMAR, SF3A1, SF3A3, SF3B3, SF3B6, SFPQ, SFRP5, SFXN2, SH2D2A, SH2D5, SH3BGR, SHANK1, SHANK3, SHB, SHC1, SHE, SHF, SHFL, SHMT2, SIPA1L3, SIRAL1, SIX3, SKIC3, SKP1, SKP2, SLC16A1, SLC16A7, SLC17A6, SLC1A5, SLC1A7, SLC25A19, SLC25A22, SLC25A3, SLC25A36, SLC25A38, SLC25A39, SLC25A42, SLC25A44, SLC27A1, SLC2A1, SLC2A11, SLC2A6, SLC30A9, SLC31A1, SLC33A1, SLC33A2, SLC35A4, SLC35B1, SLC35E1, SLC35F2, SLC38A1, SLC39A1, SLC39A10, SLC39A11, SLC39A3, SLC39A6, SLC39A9, SLC3A2, SLC43A1, SLC43A3, SLC45A4, SLC46A1, SLC4A1AP, SLC50A1, SLC6A18, SLC6A19, SLC6A8, SLC71A1, SLC7A5, SLC7A6, SLC7A6OS, SLC9A1, SLCO4A1, SLIRP, SMAP1, SMARCA4, SMARCD1, SMG8, SMIM20, SMIM26, SMPDL3B, SMTNL2, SMU1, SMYD5, SNAPC2, SNAPC5, SNAPIN, SNCB, SNF8, SNRNP27, SNRNP40, SNRPA1, SNRPC, SNRPE, SNU13, SNX11, SNX14, SNX17, SNX27, SNX5, SOAT1, SOCS4, SOD1, SOD2, SPACDR, SPATC1L, SPCS1, SPHK1, SPIN3, SPNS2, SPOP, SPOUT1, SPRTN, SPRYD4, SRFBP1, SRM, SRP14, SRP68, SRP72, SRSF1, SRSF2, SRSF7, SRSF9, SRXN1, SSBP1, SSH3, SSR1, SSTR2, ST13, ST3GAL1, ST6GALNAC4, STAC2, STAMBP, STAP2, STARD3, STARD7, STAT5B, STC2, STIP1, STK11, STK17A, STK33, STMN1, STOML2, STOX1, STPG3, STRAP, STRIP1, STRN4, STUB1, STX10, STXBP1, STXBP4, SUMO1, SUMO2, SUMO3, SUN1, SUOX, SUPT7L, SUPV3L1, SURF2, SURF6, SUV39H2, SV2A, SV2B, SYAP1, SYMPK, SYN1, TACO1, TADA3, TAF13, TAF1D, TAF2, TAF5L, TAF6L, TATDN1, TATDN3, TBC1D13, TBC1D16, TBC1D4, TBCE, TBCK, TBKBP1, TBL1X, TBL1XR1, TBR1, TBX20, TCERG1, TCFL5, TCIRG1, TCOF1, TCP1, TCP10L, TDG, TDRKH, TEF, TERF2IP, TET1, TFAM, TFAP4, TFE3, TFF3, TFR2, TFRC, TGFBR3L, TGM1, THAP11, THAP2, THAP5, THBS3, THEMIS2, THNSL1, THOC5, TIAM1, TIGD1, TIGD2, TIMM10, TIMM13, TIMM17A, TIMM21, TIMM22, TIMM44, TIMM50, TIMM8A, TIMM8B, TIMM9, TIMMDC1, TIPIN, TIPRL, TKT, TLCD3B, TLE3, TM2D1, TM6SF1, TM7SF2, TM9SF4, TMA16, TMA7, TMC4, TMED1, TMEM109, TMEM126A, TMEM126B, TMEM132A, TMEM138, TMEM147, TMEM150A, TMEM151B, TMEM154, TMEM161A, TMEM161B, TMEM167B, TMEM169, TMEM177, TMEM183A, TMEM186, TMEM196, TMEM203, TMEM205, TMEM208, TMEM216, TMEM217, TMEM223, TMEM230, TMEM243, TMEM259, TMEM267, TMEM33, TMEM43, TMEM50A, TMEM59L, TMEM63C, TMEM69, TMX2, TNFRSF1A, TNK1, TNRC6B, TOB1, TOMM20, TOMM22, TOMM40, TOMM5, TOMM7, TOP1MT, TOR1B, TOR4A, TPI1, TPST2, TRA2A, TRABD, TRAF7, TRAP1, TRAPPC13, TRAPPC2L, TRAPPC3, TRAPPC4, TRAPPC5, TRAPPC6A, TRIAP1, TRIM13, TRIM14, TRIM25, TRIM39, TRIM41, TRIM46, TRIM65, TRIM8, TRIQK, TRIT1, TRMO, TRMT1, TRMT10C, TRMT112, TRMT13, TRMT2A, TRMT61A, TRUB2, TSC2, TSFM, TSGA10, TSKU, TSLIG1, TSN, TSNARE1, TSNAX, TSPAN12, TSPAN13, TSPAN15, TSPAN17, TSPYL4, TSR1, TSSC4, TTC13, TTC27, TTC33, TTC38, TTC5, TUBA4A, TUBA4B, TUBA8, TUBB2B, TUBD1, TUBE1, TUFM, TUSC2, TUT1, TXLNG, TXNDC12, TXNDC15, TXNL1, TXNL4A, TXNRD1, TXNRD2, TYMS, TYW1, TYW2, TYW3, U2SURP, UAP1L1, UBA2, UBA52, UBALD1, UBAP2, UBAP2L, UBE2D3, UBE2D4, UBE2G2, UBE2J1, UBE2L3, UBE2M, UBE2N, UBE2Q1, UBE2V2, UBE2W, UBE2Z, UBE3B, UBL4B, UBQLN4, UBXN1, UBXN6, UBXN8, UCHL3, UCHL5, UCK2, UFC1, UFD1, UFSP1, UFSP2, UGDH, UMPS, UNC13B, UNC93B1, UNCX, UNK, UQCC1, UQCC2, UQCC6, UQCR10, UQCR11, UQCRH, URB1, URB2, UROD, USF3, USP16, USP20, USP3, USP44, USP5, USP7, USPL1, UTP15, UTP18, UTP23, UTP25, VARS1, VASH2, VDAC1, VGF, VIPAS39, VMA12, VPS11, VPS18, VPS26B, VPS35L, VPS37B, VPS45, VPS72, VTA1, VWA7, VWCE, WARS1, WARS2, WBP11, WBP1L, WBP2, WBP4, WDCP, WDR12, WDR18, WDR26, WDR36, WDR4, WDR45B, WDR46, WDR74, WDR77, WDR82, WDR83OS, WDR89, WIZ, WSB1, WTAP, XAB2, XBP1, XPNPEP3, XPO5, XPO6, XRCC5, YARS1, YBEY, YBX1, YDJC, YIF1A, YIPF2, YME1L1, YRDC, YTHDF1, YTHDF2, YWHAG, YWHAQ, ZBED3, ZBED5, ZBED8L, ZBTB12, ZBTB21, ZBTB24, ZBTB7B, ZBTB9, ZC3H6, ZC3H7B, ZCCHC17, ZCCHC3, ZCCHC4, ZCCHC7, ZDHHC22, ZDHHC9, ZFAND5, ZFP14, ZFP62, ZFP69, ZFP69B, ZFP91, ZIK1, ZKSCAN1, ZKSCAN5, ZMIZ1, ZMIZ2, ZMPSTE24, ZMYND19, ZNF10, ZNF114, ZNF121, ZNF132, ZNF135, ZNF14, ZNF140, ZNF142, ZNF143, ZNF146, ZNF16, ZNF174, ZNF2, ZNF234, ZNF24, ZNF250, ZNF251, ZNF26, ZNF263, ZNF3, ZNF300, ZNF317, ZNF329, ZNF331, ZNF337, ZNF343, ZNF35, ZNF362, ZNF394, ZNF419, ZNF444, ZNF451, ZNF480, ZNF488, ZNF502, ZNF511, ZNF524, ZNF529, ZNF540, ZNF544, ZNF557, ZNF561, ZNF566, ZNF57, ZNF571, ZNF576, ZNF580, ZNF581, ZNF583, ZNF585A, ZNF585B, ZNF598, ZNF605, ZNF606, ZNF614, ZNF616, ZNF652, ZNF670, ZNF671, ZNF687, ZNF689, ZNF691, ZNF696, ZNF7, ZNF76, ZNF768, ZNF77, ZNF770, ZNF771, ZNF773, ZNF787, ZNF790, ZNF793, ZNF8, ZNF805, ZNF813, ZNF814, ZNF830, ZNF865, ZNF875, ZNHIT6, ZNRD2, ZNRF3, ZP3, ZPR1, ZRANB3, ZSCAN18, ZSCAN2, ZSCAN21, ZSCAN32, ZSWIM1, ZSWIM3, ZUP1

Column: ppat.1006668.s013.xlsx-BETA4-379_common_elements_in_shEP400-1_BETA_shEP400-3_BETA_shMYCL_BETA_and_shEP400-2_BETA
Genes (377): ABCA2, ABCE1, ACACA, ACBD5, ADAM15, ADAR, ADISSP, ADM2, AFMID, AGPAT1, AHSA1, ALDH1B1, ALG3, ALKBH2, ANP32E, AP1M2, ARHGAP9, ASNS, ATAT1, ATP1A3, ATP5F1B, ATP5ME, ATP5MK, ATP5PF, ATXN2L, BAG1, BAG2, BDH1, BKGD, BRIX1, BRSK1, BUB1B, C1QBP, C5orf24, CACYBP, CALM1, CCDC28B, CCDC47, CCT3, CCT5, CCT6A, CDC123, CDK4, CDK8, CHAC2, CHD7, CHRNA3, CIMIP2C, CKS1B, CLDN7, CLNS1A, CNBP, CNOT9, COMT, COX5A, CPSF3, CRAMP1, CSDE1, CSNK1G2, CSTF3, CTR9, CUTA, CYP51A1, DAGLB, DCAF13, DDX5, DENR, DESI1, DHX33, DIPK1B, DLAT, DLL4, DNM1, DPM3, DTD1, DUSP2, DUSP7, E2F4, ECE2, EFNA2, EHMT2, EI24, EIF4E, EIF4EBP1, EIF5A, ELAPOR2, EML3, ENO1, ENTR1, ENTREP3, ERH, ESRP2, ETF1, ETV6, EXOC3L1, EXOSC2, FABP5, FADS1, FAM162A, FAM220A, FBXL19, FBXL20, FHOD1, FKBP4, FKBP7, FLAD1, FRAT2, GALK2, GART, GNB1L, GNG8, GNL3, GNL3L, GOT2, GPHN, GPI, GPT2, GRIN2D, GRPEL2, GTF3C2, H2AZ2, HAX1, HDAC2, HDHD5, HMGA1, HMOX2, HNRNPA1, HNRNPC, HOOK2, HOXD3, HPDL, HSBP1, HSD11B2, HSD17B1, HSD17B10, HSPB1, HSPD1, HSPE1, IARS1, IFRD2, INHBE, INSM1, IREB2, IRGQ, ISOC2, IVNS1ABP, KARS1, KCNQ1, KDELR1, KDM1A, KIAA0586, KIF20A, KIF5C, KPNA3, KPNA5, KPNA6, KRI1, KRTCAP2, LARP1, LARS1, LIG3, LIX1L, LONP1, LRP5, LRRC41, LRRC8D, LTAP1, MACO1, MAST1, MATR3, MCRIP2, MDM2, MEMO1, METTL26, MEX3A, MFNG, MLF2, MLLT11, MLST8, MOB3A, MRPL12, MRPL17, MRPL19, MRPL20, MRPL3, MRPL30, MRPL37, MRPL42, MRPL47, MRPS16, MRPS34, MTA1, MTHFD1, MTNAP1, MTPAP, MXD1, MYL6B, NAA25, NABP2, NACC1, NAE1, NAT10, NDUFAB1, NDUFAF6, NDUFAF8, NDUFS1, NDUFS5, NHP2, NIPSNAP1, NKAPD1, NLGN2, NLN, NME1, NME4, NMNAT2, NOLC1, NOTUM, NR2F6, NUDT5, NUP88, OSGEP, PA2G4, PAFAH1B2, PAICS, PATZ1, PCNP, PCSK6, PDAP1, PDCD11, PEX5L, PGAM1, PGAM5, PHF20, PHF23, PIGM, PIMREG, PKN1, PLEKHA3, POLR2D, POP1, POU4F1, PPA1, PPAT, PPFIA3, PPIL1, PPP1R14B, PPP2R5E, PPRC1, PRDX1, PRMT1, PRMT3, PRPF19, PRPSAP1, PRR15L, PRSS8, PSAT1, PSMA3, PSMA4, PSMB2, PSMB6, PSMD11, PSMD2, PSME2, PSME3, PTCD3, PTGES2, PYCR1, RAB25, RASA1, RASD2, RBBP4, RBM12, RBM15B, RBM3, RCC1, RCC2, RCOR2, RDH11, REPIN1, RNF44, RO60, RPF2, RPRD1A, RRN3, SAPCD2, SCAMP5, SEC24A, SEPHS2, SET, SF3A3, SFPQ, SLC35A4, SLC35B1, SLC39A10, SLC39A6, SLC43A3, SLC7A6, SLCO4A1, SLIRP, SMARCA4, SMPDL3B, SNRNP40, SPRYD4, SRSF1, ST3GAL1, STIP1, STXBP4, SUMO3, TCOF1, TCP1, TFAP4, TFRC, THBS3, THOC5, TIMM50, TIMM8B, TLCD3B, TMEM138, TMEM216, TMEM267, TMEM63C, TOMM20, TOR4A, TPI1, TRAF7, TRIM13, TRIM25, TRIM65, TRIM8, TUBE1, TXNL4A, UBAP2L, UBE2D4, UBE2G2, UBE2M, UCK2, UGDH, UNC13B, UQCC6, UQCRH, USP3, VGF, VPS26B, VPS45, VPS72, WDR12, WDR82, WIZ, XBP1, XPO5, XPO6, XRCC5, YWHAQ, ZBED3, ZBTB12, ZBTB7B, ZDHHC9, ZFP14, ZFP62, ZFP91, ZNF114, ZNF142, ZNF146, ZNF250, ZNF3, ZNF35, ZNF362, ZNF444, ZNF544, ZNF561, ZNF598, ZNF616, ZNF652, ZNF7, ZNF771, ZNF793, ZNF8

Column: ppat.1006668.s011.xlsx-3_EP400_components-id
Caption: [32], of which 276 have been classified as housekeeping genes (S3B and S3C Fig, **S2 Table**)  CRISPR.TabsMKL-1 Copy number variationCRISPR targets FDR 0.05EP400 componentsHousekeeping(XLSX)  Click here for additional data file
Genes (21): ACTL6A, ACTL6B, BRD8, DMAP1, EP400, EPC1, EPC2, ING3, KAT5, MAX, MBTD1, MEAF6, MORF4L1, MORF4L2, MRGBP, MYCL, RUVBL1, RUVBL2, TRRAP, VPS72, YEATS4

Column: ppat.1006668.s011.xlsx-3_EP400_components-p400_COMPLEX
Genes (25): ACTL6A, ACTL6B, ATOH1, BRD8, DMAP1, EP400, EPC1, EPC2, ING3, KAT5, MAX, MBTD1, MEAF6, MORF4L1, MORF4L2, MRGBP, MTOR, MYCL, PRMT5, RUVBL1, RUVBL2, TRRAP, VPS72, WDR77, YEATS4

Column: ppat.1006668.s011.xlsx-4_Housekeeping-276_common_elements_in_CRISPR_and_Housekeeping
Genes (274): AARS1, AARS2, AATF, ABCE1, ACTR1A, AFG2B, AHCY, ALYREF, ANAPC2, ATP5F1B, ATP5F1D, ATP6V0C, ATP6V0D1, ATP6V1H, AURKAIP1, BANF1, BCAS2, BCS1L, BRF1, BRF2, C1QBP, CARS1, CCNK, CCT3, CCT6A, CCT7, CDC16, CDIPT, CHD4, CHERP, CHMP4B, CIAO1, CINP, CLP1, COP1, COPS5, COPS6, COQ2, COQ4, CPOX, CPSF4, CRLS1, CSNK2B, CSTF1, CXXC1, CYC1, DAP3, DCTN2, DDX1, DDX3X, DDX41, DDX46, DDX56, DENR, DHX15, DHX30, DHX33, DHX38, DLD, DNAJC11, DOHH, DOLK, E4F1, EARS2, EEF2, EIF3A, EIF3B, EIF3D, EIF3G, EIF5, EIF6, ELP3, ERAL1, ERCC3, EXOC8, EXOSC4, EXOSC8, FAM50A, FARS2, FKBPL, FNTA, FNTB, FPGS, GART, GEMIN8, GET3, GFER, GFM1, GID8, GPKOW, GPN1, GPN2, GTF2A1, GTF3C5, HARS1, HAUS4, HAUS7, HCFC1, HDAC3, HINFP, HNRNPH1, HSCB, HSD17B10, HUWE1, IARS2, IBA57, ILF2, IMMT, IMP4, INTS1, INTS10, INTS11, LARS2, LIAS, LONP1, LSG1, LSM3, LSM7, MAD2L2, MCMBP, MCRS1, MED11, MED7, METTL3, MRM2, MRPL15, MRPL17, MRPL20, MRPL23, MRPL28, MRPL3, MRPL32, MRPL4, MRPL41, MRPL53, MRPS11, MRPS24, MRPS30, MRPS34, MRPS5, NAA10, NCBP2, NDUFA3, NDUFA9, NDUFAF3, NDUFB10, NDUFB11, NDUFB5, NDUFS2, NHP2, NKAP, NOB1, NOL6, NPLOC4, NSMCE3, NUBP1, OGT, OPA1, OSGEP, PCBP1, PCNA, PDE12, PET117, PFN1, PGK1, PMPCA, PNPT1, POLD2, POLR1C, POLR1H, POLR2B, POLR2C, POLR2E, POLR2I, POP4, POP5, POP7, PPP2CA, PREB, PRMT1, PRMT5, PRPF31, PRPF4, PRPF6, PRPF8, PSMA7, PSMB3, PSMB5, PSMB6, PSMC4, PSMD13, PSMD3, PSMG3, PTPMT1, PUF60, RAN, RANGAP1, RBM17, RBM19, RFC2, RNF113A, RNF40, RPL11, RPL32, RPL35A, RPN2, RPS19BP1, RPS23, RPS5, RRS1, RUVBL1, SAP18, SCAP, SDAD1, SDHA, SEC22B, SF3A1, SF3B3, SF3B4, SLC25A28, SLC25A3, SMC1A, SNRNP200, SNRNP25, SNRNP35, SNRPA, SNRPC, SRRM1, SRSF7, SSBP1, SSRP1, SSU72, SUPT6H, SUPV3L1, TANGO6, TBCD, TFB2M, TFIP11, THOC5, TMEM258, TOMM40, TP53RK, TRAPPC1, TRIM28, TRMT112, TSR2, TTC1, TTI1, TTI2, TUFM, TXNL4A, U2AF2, UBA1, UBA52, UBE2M, UFD1, UPF1, UQCRC1, UXT, VAC14, VARS2, VPS16, VPS25, VPS28, WDR1, WDR24, WDR25, WDR74, WDR77, YJU2, YRDC, ZBTB17, ZC3H18, ZNF622

Column: ppat.1006668.s011.xlsx-4_Housekeeping-205_elements_included_exclusively_in_CRISPR
Genes (204): ACO2, ACTG1, AFG2A, ALDOA, ALG1, ALG2, ANLN, ARID1A, ARL2, ATP5ME, ATP6V1B2, ATRIP, AURKB, CAD, CCNA2, CDAN1, CDC45, CDCA5, CDK11B, CENPA, CENPI, CFAP57, CFL1, CHAF1B, CMTR1, COA7, COX6A1, COX7B, CPSF1, CSE1L, CSTF2, CUL3, CYCS, DCPS, DDX11, DDX51, DHFR, DHX37, DICER1, DNMT1, DTYMK, DUX4, EEF1A1, EIF2B1, EIF2S3, EIF3C, EIF3CL, EP400, ESPL1, EXOC5, EXOSC3, EXOSC6, FAU, FDX2, FLII, GATB, GDF2, GEMIN4, GFI1, GINS2, GINS4, GMPPB, GMPS, GNL3L, GOLGA6L6, GSE1, H2AC13, HAUS5, HEATR1, HEATR3, IMPDH2, INCENP, INTS6, INTS9, ISCA2, KIF4A, KMT2D, KRI1, LAS1L, LGALS9, LHX3, MAD1L1, MAT2A, MAU2, MCM4, MCM5, MCM6, MED12, MFN2, MIPEP, MMS22L, MRPL34, MRPL57, MTHFD1, MTOR, MYBL2, MYCL, NAA25, NCAPD2, NCAPH, NDC80, NDUFA1, NDUFAB1, NDUFAF7, NFS1, NLE1, NOC4L, NOL9, NOP53, NUDCD3, NUMA1, NVL, OIP5, PABPC1, PDCD7, PFAS, PLK1, POC1A, POLA2, POLE, POLE2, POLG2, POLR3D, POLR3F, POLR3H, POLRMT, POP1, POU4F3, PPAT, PPP1CB, PRELID1, PRPF38B, RABL2A, RAD21, RAD51, RAE1, RCL1, RFC3, RPA1, RPL13A, RPL18A, RPL3, RPL37, RPL37A, RPP21, RPS12, RPS15, RPS2, RPTOR, RPUSD4, RRP12, RRP9, RTEL1, RTN4IP1, RUVBL2, SAP130, SARS2, SCGB1C1, SEC23B, SETD1A, SGF29, SHQ1, SIN3A, SKI, SLC7A1, SLC7A6OS, SNAPC2, SNAPC4, SNRPE, SOX2, SRBD1, SRF, TACC3, TAF2, TAF5, TARS2, TBC1D3, THAP1, THEMIS2, THG1L, THOC3, TONSL, TPT1, TRAIP, TRPM7, TUBGCP6, UHRF1, URB1, USP17L15, USP17L21, USP17L24, USP17L28, VARS1, VHL, VPS13D, WARS1, WASHC1, WDR5, WDR82, XPO5, YBEY, ZNF407, ZNHIT2, ZPR1
